Paper: PMC12863922
Source: Rummagene, which extracts columns of genes from supplementary tables. Genes are given as human symbols even where the study used another organism, and not in the table's order.

Column: medi-105-e47513.nxml-Table_3-Core_targets; medi-105-e47513.nxml-Table_4-Target
Genes (5): AKT1, TP53, IL6, INS, TNF
